Paper: PMC11184408 (part 1 of 2)
Gene lists read by software from the paper's tables and supplementary files (Rummagene). Names were converted to human gene symbols, whatever the organism studied; row order is not kept.

Column: mmc4.xlsx-Sheet4-Representative_marker_of_CD8_T_subsets_Figure_4
Genes (1503): TCP1 ACP5 CD59 RPL7 ARHGAP11A CCL4L2 GBP5 POLE2 NFYC CTLA4 LRRFIP1 RPS13 SSNA1 EFHD2 TWF2 ERI1 MYO1G TXN2 NUP50 IL2RG TOPBP1 PRIM1 NDUFA12 FBL TAGLN2 EEF1A1 PARP10 ENO1 POLD3 TFDP1 GZMM PCMT1 MCM7 CD28 FAM111A GPSM3 BEX2 SLBP RPL3 MAD2L1 PPIA SREK1 NUCLEOLIN STT3A CCT4 TPRKB SUPT16H RAB18 SELL LPXN KIF15 PPP1R14B OASL CENPK NDUFA2 TUFM NDUFAB1 PHTF2 TTC39C SRRM2 SLA2 TEDC1 B2M MRPL16 MPST CCR7 EIF2S1 PLK4 ADAM8 PABPC1 CENPA CHEK1 SNRPC TRABD TIMM23 HERC5 CYTH4 STK17A SIVA1 RHOA H2AC11 NANS EIF4G1 ZNF706 AHCY ATP5MG ZFP36L1 HMGB3 CLIC3 NELL2 SNRPA NSG1 PRKACB SLF1 ODF2L CASP4 NCAPD3 AURKB LMAN1 PERP NUP107 EIF3H MT-CO1 RPL11 HDLBP H3C2 ZEB2 MATK PIP4K2A CDK2 COPS3 ALOX5AP DNMT1 RPN2 CTSB PSMC5 H1-5 BLM POLR2H FAM111B HM13 CTSA TMX1 RPL22 F2R LAGE3 MCM2 SH3YL1 KLF2 NABP2 RBM8A RPS21 HSP90AB1 CDKN2C OAS3 DUSP2 TSPAN32 PBK ITM2A EOMES XAF1 RNF214 NME2 RPL18A RACK1 MT-CYB NDC80 DAZAP1 MAL GLIPR1 HNRNPD GLRX OXNAD1 NHP2 ETS1 HIRIP3 TIGIT NUTF2 PSMD8 ARL4C H3-3A APOBEC3C ATP5F1A PPP2R5C ORC6 MIS18BP1 YWHAQ CDCA7L H2AX HLA-DRB1 OAS1 IRF1 CSNK2B IQGAP1 PHB2 BACC1 CXCR4 CNTRL PRKD2 ARL14EP PARK7 UQCRC1 SAE1 PTK2B CLN6 PTBP1 CCL4 ARHGAP25 SSRP1 RPS20 LAT HDAC1 UBE2T LYPLA1 FEN1 RPS14 CIAO2A ATP5PB SIPA1 SYTL2 FLNA MND1 ZNF207 PSMB8 BARD1 PRPSAP1 NMI DEK RPS15 PRPF19 RPS3A VSIR SLAMF1 CHCHD10 ERN1 ADGRG1 TSPO RHOC CD8B2 CYB5B ATP5MF PSMB3 CHAF1B HMGN2 ARMH1 CISH SLC1A5 CLSPN ZBP1 CISD2 TUBG1 NONO CAPRIN1 IDH2 C1orf162 POLE3 MAPK1 PARP8 ZYX ZWILCH RAC2 ADAR RPL21 ADK NDUFA7 MRPL23 S100A6 DLGAP5 FERMT3 ARHGDIB SEC13 LEF1 CKAP5 IFI35 RAB11A CKAP2L SH3BGRL3 CD3D GALM TXNIP CD52 SNRNP25 EIF4A3 HLA-B SPN RAD21 SPCS3 NDUFC2 LRRC59 RRM2 GOT2 RPLP2 CD2 GLUL TMSB4X FANCD2 NACA EIF2AK2 STN1 LGALS12 ABLIM1 NUDCD2 MT1X TMEM243 POLA1 POLR2E SMDT1 CFL1 ITGB1 H2AC12 PARPBP NDUFB6 EXOSC8 ALDOA ADA LBH GZMH CEP128 CDC6 PIK3IP1 ETFA GPRIN3 GZMK ZNF683 PPM1K MRPL27 CTSW SIT1 H3-3B LCK SLC27A2 RPL13 TIMP1 XCL1 RNASEK S100A10 SDF2L1 PSMB6 RPS28 EPRS1 PSMD2 XBP1 MAD2L2 KIF20B SLC25A11 SIRPG ATP5PD NUP58 RPS4Y1 PDE4D TNFAIP8 PSMB10 CST7 RAD54L HAT1 THOC3 CDC25B LIMS1 TMEM106C RPL34 ANP32B FOXP1 ADSL HBS1L RPS8 HNRNPC TPT1 RPL36 TUBB4B C11orf98 H2BC9 DCTPP1 SNRPD1 IKZF2 CKAP2 DUT ILF3 BRCA1 SEC61B LSP1 ITGAE HSPA9 NOSIP PTGES3 ENSA AP1S1 CENPM LGALS1 HELZ2 UQCRFS1 VBP1 PSMA4 SLC25A3 CXCR6 LGALS9 MBP HSBP1 ATP8A1 SUCLG1 RACGAP1 RPL8 ITGA4 EEF1B2 IGBP1 MPDU1 CAPN1 H2AC14 DCTN3 CDC20 CENPU SET PTRHD1 IL32 MTCH2 MANF DBF4 HMGN3 BANF1 USP14 LSM5 GDI2 NDUFA6 CCT6A TXNDC17 SP110 CHMP5 CCDC18 PBXIP1 PRDX3 DUSP1 HJURP CDKN3 POLR2G RUNX3 WDHD1 RPS9 AHNAK RPS5 TACC3 PRR11 RMI2 EZH2 VMA21 RPL4 KIF11 C11orf21 PARP1 DHFR CLU GZMB KLRB1 HLA-E ACTG1 RPL30 COX6C ITGB3BP ITGA6 TNFSF10 IARS1 UNG LITAF SNRNP40 CEBPD PGK1 C12orf75 THEM4 MACF1 CLDND1 HLA-DPA1 SSR3 PGAM1 TALDO1 SARAF DECR1 NFKBIA ZDHHC12 ACTB PCLAF NCAPH RPL41 PTTG1 GSTP1 CD70 UQCC2 TOP1 UBA2 PFDN4 HLA-DQA1 RPL7A RPN1 VDAC1 ATP5F1E SMC3 GTSE1 RPL39L KNSTRN MT-ATP8 AK2 LST1 DYNC2I2 HSPA8 CD44 HNRNPA3 EVL S1PR1 LMNB2 CHST12 SUN2 IFI16 H2AC13 PLAC8 ALKBH7 HSPD1 AKNA CENPL CCDC50 GLRX3 TNFAIP3 TPX2 CD300A KLRG1 HLA-DRB5 LIMD2 RPL13A ITGB2 UBE2S HPRT1 APMAP CACYBP TAGAP CMTM6 SLA MT-ND3 MKI67 PSMC3 SHMT1 NUB1 ABCB1 GLIPR2 MTHFD1 TOP2A H2AZ2 KLF6 EVI2B PPP1CA DNPH1 LAP3 YEATS4 MT2A H1-10 MT1F GABARAPL2 LGALS13 ZC3HAV1 HSD17B10 PPP4C COTL1 MRPL28 CCNE2 GSTO1 MT-CO3 RTN3 RPL35A RHOF RPS16 IER2 CCR5 ANXA2 MRPL22 TMBIM6 LDHA SAMD3 DSCC1 ICAM2 CXCR3 FGR NOP56 UBE2C HCFC1R1 ROMO1 GTF3C6 GGH ITGB7 RAP1B HAUS1 ZWINT PLP2 MRPL37 EIF2S2 POLR3K MT-ND2 HLA-DPB1 ATP5MC3 LAPTM5 UBALD2 JAML SNRPG ZFP36L2 SH2D2A SPOCK2 NRM SLC25A51 PSMA3 ANP32A NCAPD2 H4C3 HNRNPLL IFI44L MSH2 PARP11 RNASEH2A CCNB2 LRR1 APOBEC3H PTPN22 UCP2 HMGA1 ARF5 SYNE1 SLC25A5 GPR65 ATP5PF CD8A DDX11 HSP90B1 ANXA5 TYMP MLEC FXYD5 RAD51AP1 VDAC3 PSMA6 PRDM1 CCDC167 GBP2 CCR6 CENPW HMGN1 CCL3L1 TNFSF8 MZT2A SRSF10 CDCA8 RFC1 CD48 NCOR2 LTB MLH1 PSMB2 CMC1 NDFIP1 SYTL3 OAS2 CDC42SE1 GSTK1 RBX1 SP100 MT-ND6 NHERF1 SNRPF FIRRM FKBP11 MRPL18 NUDC BUB3 PMVK DTX3L HADH TUBA1B MRPL13 CD40LG FKBP1A UBE2L6 COX6A1 RFC4 TRAP1 SESN1 SGO1 SLC38A2 CCNF VIM JUND IMPDH1 APBA2 FKBP3 ECT2 LSM3 EMC9 RUVBL2 WAS STAT1 NME1 PARP14 DONSON TTK NDUFB3 TYROBP STMN1 HMGB1 CCT2 YWHAH EEF1G IFI6 RORC H3C8 PSME2 PDIA6 RBBP8 SHISA5 SACK1D KLRD1 H3C3 TK1 CLIC1 SH2D1A SLFN5 SNX5 RBCK1 TRAF3IP3 ADGRE5 RSAD2 PLEKHF1 POLD4 LIG1 NFKBIZ C21orf58 H2AZ1 ATP5MC2 C1orf21 DEPDC1B ALDH16A1 HLA-DQB1 GRK2 MT-ATP6 PABPC4 EIF2S3 CDK4 TCF7 CRIP1 CBX3 RRBP1 POLD1 BLOC1S1 ADI1 CD7 NDUFS2 TXK RPL15 CORO1B ZBTB38 DCP2 IL10RA BUB1B TC2N NOP10 PDCD5 TOB1 FYB1 DNAJA1 ARHGAP9 CASP6 PAFAH1B3 CD8B KLRC2 SNRPB GET3 C1QBP SPDL1 CDC45 HSH2D P4HB TIMM8B HOPX CTNNAL1 CSE1L CD38 HELLS CERK KIR3DL2 BST2 CCL5 SRSF4 HAUS4 HLA-DMA CKS2 HSPA5 STIP1 KIF22 HMGB2 BRCA2 FTL ITM2B TMPO MGAT4A PLSCR1 RFC3 MYC NAP1L1 RPS17 CCT5 TGFB1 PSMG2 LCP1 ANLN CNN2 PCNA SAMD9 TMSB10 CEP55 ARL6IP1 G3BP1 RFWD3 EMP3 ELAVL1 XRCC5 ASPM SOCS3 HDAC2 BAZ1B SPPL2A WDR76 BHLHE40 CENPH DCXR PSMD13 FUT8 DUSP4 PGLS MPG TPR S100A4 NUDT1 HINT1 ZBTB7A DTYMK KPNB1 PPP1CC ATG3 RHOG H1-4 BRK1 SEC11A RCAN3 ACAA2 GPR171 TEX30 AURKA SKAP1 EXO1 TRIP13 PTMS AHSA1 PRELID1 ACOT7 MSH6 FCGR3A THEMIS DTL MCM5 GINS2 SATB1 MYL6B RBBP4 IMMT GGCT GZMA RSL1D1 NUP37 REEP5 KNTC1 MTHFD2 GABARAPL1 RPL9 PSMB9 IFITM2 MGST3 DBNL TIMM10 SHCBP1 PNP DERA SKA3 RPL22L1 KGD4 PITPNC1 ETFB ARPC4 CMC2 SLIRP ABRACL RAB5IF ITK TBX21 MYL6 TARS1 SRSF2 MIF RAN PLK1 RPS2 RPL26 TCIRG1 SMARCB1 CARD16 HAUS8 CSK CHCHD1 RPS25 CAPZB RPLP1 HDGF MDH1 ASF1B UQCRH SEM1 ISG15 H1-3 PXN RESF1 ARHGEF6 PIM1 HNRNPK CDCA4 RNPS1 UBE2A TIPIN YPEL3 SRSF7 POLQ MYBL2 DUSP21 ATF7IP2 RPL26L1 SRI NPM1 ANAPC15 RBPJ DGKA DRAP1 NCAPG BEX4 PPP1R18 EIF3A SYNCRIP NAPA CENPE LMNB1 RPS12 PKM TPGS2 MCM3 HERPUD1 HNRNPU BOLA3 SUMO1 CENPX CARD19 WDR11 MRPS34 MZT1 JUN ARHGAP15 MCM4 GNAI2 PDS5B PCK2 PFDN5 VDAC2 TNFRSF14 CHD4 PRKCH AP2S1 KIF2C SKA1 DCPS HNRNPR PCED1B DHRS7 COX7B HPGD COX8A ENY2 PRSS23 RPL18 SRP9 IFITM1 ATP5IF1 TRADD TNFRSF25 LSM4 MT-ND4L RPL5 TRA2B IFNG RPL29 RGL4 UBE2N FANCG UXT HADHA ERGIC1 RPS4X KIF14 PPM1G RPLP0 FBXO5 RTRAF PPIF POLD2 SGO2 SCML4 RNASET2 SMC1A PXMP2 CD74 AP1M1 PSMA1 UBC SPC24 CCNA2 SHMT2 RAB8A MACROH2A1 FGFBP2 TCF19 RPL28 MRPS24 LYAR HNRNPA2B1 FANCI IFT25 CYB561D2 MT-ND1 TSC22D3 LYST SFPQ RPL12 RORA RPL10A ERH BATF AIF1 ANXA1 TPM3 EIF5A KLRC3 PRIM2 PCNT HSP90AA1 DPP4 TOMM5 PHF19 EEF2 EWSR1 HIGD2A AQP3 PPIB RPL39 POMP RPS18 NEIL3 ATAD2 EIF4H SARNP AGTRAP CBLB SRSF3 OXCT1 DDB2 NUCKS1 BCL2 TRAT1 MRPL51 PTPRCAP EIF3L CENPN RIPOR2 TAF15 SUB1 RBM17 GAPDH PAICS ATAD5 NUSAP1 DDIT4 PLEK NDUFS6 MZB1 ACAT1 PSMD14 SUSD3 CD55 TXN XRCC6 IFI27L2 MICOS10 CALM3 MCM6 IL2RB NOP58 OSTF1 DHX15 PDCD4 GPI PSIP1 CARHSP1 SPAG5 ITGA1 RPL24 COX20 TUBB MXD3 SQSTM1 E2F8 SAT1 NAA38 TGFBR3 BCL2L12 PLAAT3 EPSTI1 NFATC2IP NCAPG2 PML SH3BP5 TKT E2F2 PRDX2 PA2G4 PPIH CDK5RAP2 ELOC BUB1 FDPS ITM2C SPCS2 IFIT1 DIAPH3 PSMD11 LY6E CDCA7 TAP1 IAH1 CAP1 VPS29 PHF11 CKS1B TTF2 CIT MRPL11 ISG20 CCT3 MEA1 TMEM167A RPS15A PATL2 INCENP GMPS SF3B4 CPSF6 LAG3 YIF1B DPP3 RPL36A CKLF UHRF1 NCAPH2 SLC25A31 RPSA MMADHC CD63 KIF20A E2F1 IFIT3 RPL6 CD81 VAMP8 IFITM3 UQCRQ RIN3 SAMD9L CMPK2 SNRPE CORO1A PTMA S100A11 GMNN JPT1 CSTB IFI27L1 ATP1B3 MCUR1 TYMS POC1A AURKAIP1 RPL19 EIF3E ILF2 ABHD17A HAVCR2 STOML2 SPINT2 MTFR2 RPA3 ANXA11 GPSM2 CBX5 CHAF1A DNAJC9 GNG5 BTLA RRM1 CLTA SOCS1 BIRC5 EIF4B CLTC MYL12A UFC1 PFKP MYCBP NUDT21 KLF13 ICOS SPTBN1 SMS CCDC47 RASGRP2 PRDX1 RPS27A SRPK1 GBP4 TFRC DYNLL1 JUNB ESCO2 MYBL1 ADAM19 RPL31 XCL2 CD27 FABP5 HSPE1 APOBEC3G TCERG1 KIF4A MX2 RPS6 DOK2 HMMR CD72 HLA-DRA IFNGR1 CCSER2 FIBP CDK2AP2 DYNLT3 RGS10 PKMYT1 FARSB CYC1 KIR2DL3 HNRNPAB UBE2I IL7R SUMO2 NKG7 GBP1 COPE PSME1 RNASEH2B WARS1 PSMA2 LDLRAP1 RPS3 CIP2A GYPC FH DDOST TPST2 CCT8 VCP HTATSF1 LAMTOR2 LBR CAST CDCA3 UPP1 GUSB YWHAE CD247 XPO1 BZW2 USP48 MAGOHB USP1 HSPB1 HLA-C PDIA4 HNRNPF OSTC ACTL6A NDUFB2 LUC7L2 SAC3D1 ARHGDIA VRK1 RFC2 AOAH CPNE7 EEIG1 TRAPPC1 CD99 PDCD1 ORC1 EEF1E1 CAPG TXNL1 EBP MAP2K2 LGALS3 HCST ACAT2 SFXN1 VAMP5 HINT2 COX17 MRPS16 CTSH CCNB1 RASSF1 CCT7 RPL17 NSD2 IFI44 SLC43A3 POLR1D RECQL CENPF PARP12 DCTN2 TNFSF13B ARPC1B IRF7 IRF4 CCDC34 DDX39A KPNA2 NUF2 ANAPC11 PPA1 FOXM1 APOL6 PRKDC PSMG1 CHCHD2 KIF23 TPI1 FYN CD4 PSMA5 MELK IMPDH2 SMC2 PDE3B PRC1 GMFG MRPL52 SERBP1 RPL32 TMIGD2 SKA2 PYCARD CALR PFN1 CDT1 PGD EIF3I TRIM22 PTGER2 MT1E KNL1 RPL38 SPC25 NDUFB9 RAD51C NOP53 PSMA7 TESC PLAAT4 APBB1IP RHEB SRSF1 PSMD1 COX7A2 NUDT5 DBI ZNFX1 LDHB RBBP7 CBR3 CCDC107 MX1 LSM2 GIMAP4 DDX5 RASAL3 ARPC2 PPP3CC TUBA1C SNRPD3 NCF4 SHFL CDK1 PBRM1 TIMELESS REEP4 COX6B1 PIM2 GPATCH8 MAP3K8 CD37 PSMB7 RBMX DNAJC15 ILK H1-2 CYCS ATP5F1C CDCA2 NDUFV2 PFKL RNASEH2C RPL27 TPM4 RPA1 ID2 CENPP NELFCD KIFC1 ARPC5 PIK3R1 MT-CO2 ARPC3 RPS23 PARP9 NDUFB11 CR2 TBCD GNLY SASH3 SMC4 RPS10 MIS18A POLA2 NCR3 STIL KIF18A PRNP ANP32E OIP5 SLC4A10 ZFP36 CTPS1 DSTN RNF213 SYNGR1 SPSB3 TMEM256 CTSC SMAP2 CALM2 NUCB2 TMEM123 UFD1 TROAP SQOR PAQR4 ATP5F1B DNAJB1 RPL37 CDC123 CX3CR1 CD69 RBL1 EIF4G2 MCM10 FCRL6 RPL14 RPL37A COMMD4 SLC1A4 TPGS1 TTC38 HLA-A RFC5 DUSP11 CDCA5 WDR1 NASP YBX1 CD320 NGFR VAMP2 PRF1 GYG1 DNAJB11 COX5A DPM2 MZT2B CANX ACTR3 UBE2L3 RPL10 DSN1 RANBP1 FLT3LG SERP1 RPS26 RALY PCBD1 ELOVL5 H2AC16 CDC42EP3

Column: mmc4.xlsx-Sheet4-Unnamed_7
Genes (1488): RPLP1 SRSF2 EEF1A1 CFL1 RNF214 ANP32B NEIL3 BEX2 BLOC1S1 GZMB INCENP MCM7 TEDC1 EIF3A CASP4 EWSR1 MPDU1 MT-ND6 POLR2G ICAM2 USP14 MAL OASL OSTF1 SMC4 PXMP2 RAD51AP1 TCIRG1 TOPBP1 HAUS4 UQCRC1 NDUFA2 CAPRIN1 UNG TCERG1 RHOG ANLN ITGB1 BUB1B CCR5 MT-CO3 CHAF1A HADHA FYB1 COX20 SYNGR1 CDCA7L CSTB ADSL KIF2C HLA-C NUP107 RPL22 CDKN3 PLEK RPS13 RBX1 ATP8A1 SLFN5 CTSH TNFRSF14 SNRPA RAB5IF GNAI2 RBL1 JAML COPS3 SFXN1 PXN RAC2 ELOVL5 ACOT7 RPS4X ILF2 DUSP2 PARP1 RPL4 CYTH4 CHCHD1 CKS1B DSTN ZBTB38 RHOF SPCS3 CYB5B CD63 SYNE1 EIF2AK2 E2F8 PSMA7 ACAA2 CDCA2 PPIA HSPA5 GPR65 TARS1 H3C3 MYL6B RFWD3 TNFSF10 SRI SH3BP5 CIAO2A RFC4 BUB1 CHD4 CD48 CXCR3 BAZ1B EIF4A3 S100A10 ITGA4 POLQ DUT KIF23 YWHAE PCK2 SLA2 COX6B1 UBA2 DRAP1 NSD2 DNAJB11 ANXA1 SUCLG1 HNRNPU PABPC1 MT-ND3 DONSON CD28 TMBIM6 PPIF VBP1 MBP VPS29 SNRPD3 POLE2 RPL30 LAG3 COPE SMC1A MKI67 RPL10A NUDCD2 NFKBIA RPL6 LYST CD55 LST1 SKAP1 TCP1 HAUS8 CD74 NUCKS1 CMC2 MELK NANS STAT1 FAM111B HLA-E TIMELESS MRPL13 S100A11 CDT1 ZNF706 MX2 PBRM1 FXYD5 MTHFD1 TMEM123 GSTP1 ZFP36L2 ATP1B3 TNFSF8 VCP CDC6 CIT EVI2B PDE4D SAT1 NDUFA7 PNP RPL34 PSMD11 APOBEC3G LGALS9 COX5A PARP10 SPSB3 CD8A ATP5IF1 MRPS16 NACA SHCBP1 SLA TIMM8B ADAM19 TPGS2 GOT2 TTC39C RNASEH2B SEM1 RACK1 AURKB TTC38 UFC1 LBH HLA-DRB5 NABP2 RPS3A ZDHHC12 LDHB NONO DERA CLN6 MMADHC SET VAMP2 CHCHD2 JUND CDC20 IFITM1 CMC1 SLAMF1 IMPDH1 SUMO2 AP1M1 EMP3 HSP90AA1 CCR7 DTYMK HIRIP3 SNRPF IER2 PAQR4 CARD16 EOMES RIPOR2 PSMD13 PFN1 TIGIT GPRIN3 TIMM23 PRELID1 COX8A UQCRH PGLS RPSA ARL6IP1 MX1 HPGD SKA3 RNASEH2A CD7 DEK CKLF MRPL18 SIPA1 PMVK MLH1 PRKACB CD3D NELFCD RPS16 UBE2L3 KIF20B TPR PSMG2 NAP1L1 ATG3 RPLP2 RBBP8 STMN1 HINT2 ARHGAP15 PITPNC1 CD320 LAPTM5 TKT THEM4 RPS20 DCXR PTTG1 FTL SYNCRIP PRR11 GABARAPL2 IFIT3 AK2 HNRNPK PA2G4 GLIPR2 KNTC1 EIF4G2 IL7R SRSF4 GZMM ARL14EP RGS10 LSM3 H3C2 RPS25 IFITM2 PHTF2 PARP8 H2AC14 IDH2 NUDT1 PFKL RTRAF TRABD PSMB9 HMGN2 MCM3 SOCS1 UQCC2 IL2RG EIF2S2 AQP3 EIF4H PHF19 XRCC5 UBE2L6 TMIGD2 RPS14 NDUFS6 CTSA HMGB3 LIG1 EIF4B CHCHD10 CST7 PARPBP LRRFIP1 NHP2 SGO2 SACK1D PDCD4 RPL10 PGD GIMAP4 HM13 NCAPD2 RPL26L1 CD81 C1orf21 DTL SEC13 JUNB CENPF CD4 TXK SF3B4 MLEC ARPC5 ADAR NCOR2 PARP12 MRPL37 RAB18 ARPC2 FGR NELL2 RPL21 FBL PDS5B CKAP5 SRSF1 ABCB1 RORC SNRPG KPNA2 CCDC34 ABLIM1 DBI RALY AHCY FANCI NDFIP1 SMARCB1 SIVA1 EPSTI1 RASSF1 YIF1B HAVCR2 SPC25 H2AC11 H1-3 SPPL2A LUC7L2 BZW2 DEPDC1B SRSF10 HSPA8 ZWINT RFC3 IRF1 VDAC1 PYCARD ARF5 MSH6 GGCT MCM2 H2AZ2 TRAT1 DNMT1 PDIA4 NUSAP1 GYPC LCP1 RHOA P4HB DHFR VAMP8 TGFBR3 MAPK1 PTK2B FAM111A SQOR PHF11 THOC3 PLP2 NHERF1 GUSB RPL41 SP100 KLRC2 VDAC2 ENY2 PHB2 PSMB10 NDUFB11 PIP4K2A OAS3 EIF2S3 UQCRQ RAN DUSP4 TRAPPC1 SSRP1 CD52 MT-ND2 DDX39A GLRX AURKA TNFSF13B H2BC9 NPM1 NFYC SAMD9L CRIP1 DCTN3 HDAC2 RPL27 VAMP5 SYTL3 TOP1 CKS2 TAGLN2 CCT4 DGKA SRSF3 CYCS CCNB2 RPN1 MCM4 BRK1 RPS6 SIT1 OXNAD1 NFATC2IP MCM10 GZMK TC2N CISH JPT1 CCL5 HPRT1 CAST RPL8 PRNP RPS18 HINT1 MND1 MATK TTK MEA1 STT3A GBP5 HLA-DQB1 MRPS24 RPL19 DOK2 G3BP1 ELAVL1 RBBP4 NCAPH2 RUNX3 SGO1 NSG1 GPSM3 HCST ANXA5 HSP90B1 SAC3D1 RPS9 RMI2 CDC25B SKA2 CPSF6 ISG20 SH2D2A CD69 TTF2 CD38 MT1E MT-ND1 HMGN1 ARHGEF6 EIF3I SRPK1 CEBPD PDCD1 ATAD2 HNRNPAB RPL29 SH2D1A CD37 ECT2 PRF1 ADI1 MCM6 RNASEH2C CCR6 CAPZB TACC3 SNRPB COX7A2 CTPS1 LRR1 CENPE MRPL11 RPL32 ROMO1 PABPC4 VRK1 HADH DNPH1 ATAD5 RPL11 LSM4 DSCC1 ZEB2 GNG5 TALDO1 RAP1B REEP5 TPGS1 TUFM LGALS3 ENSA VDAC3 H2AC12 UBALD2 CBR3 CCT8 LRRC59 KLRB1 CD2 SNRPC PRKCH CORO1A USP1 ITM2C CDKN2C ARHGAP9 RRM1 IFNG BST2 XRCC6 POLD2 ISG15 ZWILCH KLF2 PARP9 SAMD9 NOP56 NDUFAB1 UQCRFS1 TXNL1 ETFA CX3CR1 FEN1 SREK1 SPTBN1 TYROBP IKZF2 H1-10 MICOS10 MYC TCF19 EIF3H KIF15 RPL3 ERH BRCA2 GRK2 RSL1D1 RPN2 RPS10 LITAF ANP32E FOXP1 MAP2K2 DYNLL1 FLNA CALM2 PTGES3 SH3YL1 IFI27L1 ACP5 ATF7IP2 SKA1 PAICS CDK1 YWHAQ TPT1 PIM1 MYL6 DHX15 EBP F2R CDCA4 SCML4 PPP1CA SASH3 PSMA5 CEP128 PDIA6 TMEM256 LAT ATP5MG RPL18A C12orf75 CTLA4 NCF4 SPCS2 AP1S1 PLAAT4 KIF18A NCAPG EIF2S1 RBCK1 HNRNPC CHMP5 PSIP1 IARS1 HLA-B DECR1 TWF2 NDUFB3 TAGAP PPP1R18 ATP5PB RPS15 SOCS3 E2F1 PRDX2 NUDC TXNIP IGBP1 CXCR4 OSTC POLR3K NFKBIZ TRAP1 DCPS SLBP TRIM22 RPL39L MRPL16 SUPT16H PTMA DPM2 SSR3 FKBP11 CD44 CD99 ERI1 UCP2 EZH2 MAGOHB CERK CMPK2 CDK5RAP2 MYCBP NUB1 CALR TSPAN32 CARHSP1 NRM APBA2 SPOCK2 BHLHE40 DPP3 EIF3L TRA2B RPA3 HLA-DRA FUT8 IFI44 ARL4C ERN1 RTN3 GLUL MT1X PCLAF CD40LG CKAP2 KPNB1 DPP4 RPL26 SAMD3 CENPL SEC61B UXT LYAR CAP1 MRPL22 LAP3 RPL24 LGALS1 ACTB IL2RB BACC1 COMMD4 ID2 NUF2 PTRHD1 ADAM8 NASP COX17 SLC4A10 MRPL52 RASAL3 SRSF7 GTSE1 CYB561D2 MT1F PLK4 OAS1 SNX5 MT-ATP8 BARD1 C1orf162 PRPF19 TPRKB GPATCH8 HMGA1 HLA-DQA1 TYMP SMAP2 PTBP1 TUBG1 COTL1 NAA38 HNRNPD FGFBP2 CCT3 C11orf21 CCT7 NDUFA6 RACGAP1 KGD4 ZNF207 ORC1 MYL12A LBR DDX11 ACAT1 PDCD5 RNASET2 CCDC47 PKMYT1 GET3 NDUFA12 CD8B PLAAT3 RHEB BCL2L12 EMC9 PIK3IP1 HSPA9 TMSB10 DSN1 PFKP HSD17B10 RPS23 ACTR3 CLTA SPDL1 LEF1 PRIM2 H3C8 CTSW POLR2E HERPUD1 GMPS COX6A1 HBS1L H3-3A KIF22 FOXM1 FKBP3 LYPLA1 CANX CTNNAL1 EIF4G1 CENPU SERBP1 CCL4L2 TPST2 CSNK2B UPP1 IFI44L EIF5A PLSCR1 ALDOA ICOS ZYX IFIT1 RPS5 NKG7 CHAF1B APBB1IP HSH2D SLC43A3 TPM3 CTSC MRPL51 CBX5 OXCT1 LDHA EIF3E PSMD14 ITGB2 IL32 CCNE2 ADK IFNGR1 RIN3 RPL7A NDUFB9 CCNB1 POLD1 TK1 HLA-A CNTRL SMC2 IAH1 ALKBH7 GBP2 YEATS4 ALDH16A1 MTHFD2 FIRRM MIS18A JUN ERGIC1 PRKDC HCFC1R1 ENO1 AGTRAP NOP10 RPL36 PSMD1 TIPIN PRDX3 UFD1 RPS15A DBF4 UBE2I CLU PSME1 SPC24 DUSP1 RASGRP2 IFITM3 DHRS7 TMPO RPS27A CORO1B GMNN UBE2C RPLP0 FCRL6 ARHGAP11A LAMTOR2 GAPDH COX7B ASF1B ATP5MC3 SLC25A3 SDF2L1 HERC5 USP48 RPL5 IRF4 PRC1 ARPC3 TUBA1C CBX3 NUCB2 CENPP CTSB ABRACL GINS2 EVL TAF15 NCR3 WARS1 FYN STOML2 ABHD17A NCAPG2 H2AZ1 HELZ2 RPL13A NCAPH CLIC3 FIBP TBX21 MT-ND4L ESCO2 IFI16 HTATSF1 CBLB RECQL NDUFB6 LMAN1 RPS4Y1 PSMC5 RESF1 ATP5F1C EEF1B2 RAB8A ARPC4 LMNB1 PARP14 MRPL27 FKBP1A FANCD2 KIF14 TMSB4X CCT6A ANAPC11 HNRNPA3 PSMA4 THEMIS SNRPD1 EFHD2 BEX4 CASP6 HSPB1 CAPG RPL37A CLTC PFDN4 CNN2 MZB1 VIM FANCG AKNA NDUFB2 IMMT EPRS1 HAT1 IQGAP1 RFC2 MANF TPX2 RPS3 ZNF683 CCNA2 LSM2 HJURP YPEL3 SPN PSMC3 NME2 VSIR ATP5PD TMEM106C MRPS34 TYMS RPS26 DNAJB1 UBE2S SFPQ TFDP1 CHST12 NAPA MAD2L2 STIP1 SIRPG RBM8A GDI2 MACF1 SMS CACYBP RRM2 KNL1 FH DNAJC9 CCDC107 ELOC CCDC167 GLIPR1 CCNF ADA PPP1R14B KLF6 HNRNPR H3-3B PSMB2 ATP5F1A PSMB8 CD59 BOLA3 TNFAIP3 RFC1 RCAN3 SUMO1 RPL17 SARAF FCGR3A H1-4 PCMT1 RPL28 KLRC3 HDAC1 TMEM167A RPL14 TPI1 LSM5 FABP5 WDHD1 RNASEK GSTO1 NUP58 PPM1G OIP5 GPI PBK ZNFX1 PRIM1 TSC22D3 SHFL TIMM10 PLEKHF1 PSMA2 PSMA3 RPL31 CCT5 NDUFS2 SLC1A5 SUB1 HNRNPF MGST3 ARPC1B AP2S1 RPL35A CENPH FLT3LG TAP1 MYBL2 PSMB3 ADGRG1 ANP32A MACROH2A1 H1-5 TMX1 TXNDC17 ACTG1 BIRC5 CD300A BANF1 PATL2 DNAJA1 CSE1L KIF11 KIF20A ATP5F1B H2AC13 PAFAH1B3 PSMD2 LIMS1 CXCR6 MPG AIF1 TSPO CEP55 CCL3L1 SPINT2 PSMA1 LCK CLIC1 C1QBP PTPRCAP REEP4 RPL37 PSMB7 MDH1 GGH STIL H1-2 SPAG5 NDUFV2 PRSS23 SATB1 MAD2L1 ALOX5AP KIR3DL2 AOAH PTPN22 ANXA2 TROAP OAS2 FDPS SYTL2 B2M GSTK1 ZFP36 TGFB1 NOP58 RPL18 SHMT1 ATP5F1E DYNLT3 ANAPC15 HMMR FARSB HIGD2A ADGRE5 ZBP1 ARHGDIA YBX1 GPSM2 SQSTM1 HLA-DMA XAF1 RSAD2 CDK2 SLIRP APOL6 MSH2 C11orf98 ARMH1 ATP5PF SNRNP25 XBP1 ORC6 CDCA7 KNSTRN CKAP2L UBE2A UBC CENPX MTCH2 PTGER2 IFI35 LSP1 FERMT3 ITGA6 RPL15 DIAPH3 PSMA6 YWHAH HAUS1 NUP37 BCL2 HLA-DRB1 SRRM2 KIR2DL3 MT-CYB CDC45 UHRF1 MRPL23 SLC1A4 RFC5 EEF1G NOSIP SHMT2 ACAT2 SHISA5 RORA RBMX TXN2 PSMB6 PIK3R1 RHOC DDOST CENPM CDCA8 KIFC1 XCL1 POC1A PGAM1 APOBEC3H NMI LPXN PPIH XPO1 RPL22L1 RNPS1 MT2A PFDN5 CDCA5 HDLBP CCDC50 MZT2B IFI6 GNLY GZMA TESC SRP9 PBXIP1 SUSD3 PCBD1 RPS21 ZFP36L1 CD27 TRIP13 SLF1 ETFB TUBA1B CARD19 CIP2A IRF7 RAB11A H2AX CD70 WAS FBXO5 POLA2 RUVBL2 TXN MCUR1 SSNA1 MT-ATP6 NUCLEOLIN SLC27A2 KIF4A HSPD1 NDUFC2 DDIT4 DTX3L GBP1 HSPE1 WDR1 HOPX IFT25 PPIB HLA-DPB1 BLM ITGAE MZT1 RANBP1 PKM CENPW EEF2 RGL4 CSK KLF13 LIMD2 MPST SARNP SMDT1 CDC123 VMA21 PRPSAP1 TOP2A SEC11A TUBB PLK1 NCAPD3 RBM17 GBP4 AHSA1 RBPJ TMEM243 TNFRSF25 RPS8 CCT2 CCL4 PSMD8 ATP5MC2 PPA1 CCSER2 MT-CO2 HNRNPLL DCTN2 ARHGDIB NME1 PML PCNA SNRNP40 UBE2T ITGB3BP RPL12 SAE1 GABARAPL1 RAD21 RPL13 PRKD2 STK17A MIS18BP1 PPP2R5C PARK7 ZBTB7A NDC80 SLC25A5 CDK4 CMTM6 PPP1CC C21orf58 POLR2H CALM3 ARHGAP25 RPA1 RRBP1 HSP90AB1 NUTF2 HMGN3 UBE2N WDR76 TEX30 PCNT TBCD GZMH PDE3B EXOSC8 RPL9 H2AC16 HLA-DPA1 LMNB2 RAD51C MXD3 S100A4 PCED1B DCTPP1 NUDT5 SNRPE ITM2A TUBB4B GLRX3 TCF7 SLC38A2 MYBL1 PRDX1 ITK PERP CLDND1 SLC25A11 DDX5 POLD4 MAP3K8 POLD3 NOP53 ZC3HAV1 CENPK STN1 IMPDH2 RPS12 DBNL HNRNPA2B1 CENPA XCL2 ITGA1 NUDT21 HDGF DAZAP1 MRPL28 NUP50 RPL36A PSME2 ITGB7 SMC3 PTMS CPNE7 BUB3 HELLS BRCA1 CCDC18 ODF2L DNAJC15 DLGAP5 DYNC2I2 COX6C SELL ACTL6A E2F2 POLE3 LTB POLR1D MCM5 RAD54L PSMG1 TOMM5 TOB1 IFI27L2 LDLRAP1 RPL7 PIM2 GYG1 KLRG1 PPM1K PPP3CC MT-CO1 RNF213 ASPM CDCA3 ITM2B MGAT4A S1PR1 MIF BATF EXO1 SH3BGRL3 H4C3 CHEK1 KLRD1 EEF1E1 RPS28 IL10RA CDC42EP3 APOBEC3C RPL39 LAGE3 MZT2A PLAC8 ILF3 ILK S100A6 ETS1 TIMP1 ATP5MF PRDM1 SP110 MTFR2 CDK2AP2 PPP4C AHNAK RBBP7 TNFAIP8 CYC1 MYO1G CD247 PGK1 RPS17 CISD2 GALM HMGB2 LY6E TRAF3IP3 EEIG1 TPM4 DCP2 POMP APMAP GPR171 CAPN1 AURKAIP1 RPS2 CLSPN HSBP1 POLA1 CENPN SERP1 TRADD HMGB1 RPL38 SUN2 GTF3C6 DDB2 CDC42SE1 GMFG SESN1

Column: mmc4.xlsx-Sheet5-Representative_marker_of_CD4_T_subsets_Figure_4
Genes (1711): EEF1B2 IFI44L RER1 PBXIP1 LAMTOR2 PAG1 HPRT1 HMMR TSC22D3 HLA-C ARHGDIA SPCS3 HERC5 KIF20A ERN1 RPL3 RPS3 NCAPG EEF1G SRSF7 NUDT21 LAPTM5 LSM5 LGALS12 PARP14 CR2 TMEM109 ATP6V1F MRPL51 CBR1 SERP1 PPP1CA CDKN2C LDHA TRAFD1 CREM BHLHE40 BUB1 SNX10 SERBP1 TXNIP ATP5MG CBX3 ACTR3 HSPA1A LAG3 LCP1 COX7A2 UCP2 CPNE2 ARHGAP30 TYMP FKBP2 IL10RA NDUFAB1 CD7 EIF2AK2 PFDN4 TMSB4X FOXP3 RBBP4 NPDC1 XRCC5 PSMC5 C21orf58 CBLB DYNLL1 CKS1B PLK1 ETHE1 TCF7 TOP2A THOP1 EZR SKA2 STX11 CMC2 RPL5 CDC123 MRPL10 HLA-DRB5 CD247 WDR76 APOBEC3H RPL22 ATAD2 ARMH1 CD74 MCM2 STOM USP18 FCMR SOCS1 TMBIM6 PABPC1 ZNRD2 MT-CYB SRP9 PTGES3 TOP1 MMADHC ACTG1 POP4 TRIM22 RASAL3 RILPL2 ZCRB1 ADI1 LIMS1 ACAA2 CEP128 XAF1 CKS2 RANBP1 RPL39L SUSD3 TXN PPP4C PDCD5 OAZ1 LAP3 UBA1 RPS15A ALDOA SRA1 DSN1 MT1F GTF3C6 LYPLA1 MT-ND1 COX8A NDUFA2 RALY RBBP7 PPP1CC TMEM106C FXYD7 ECT2 SNRPA1 POLR2E MRPL37 SLC44A2 MT-ND5 UBXN11 FLOT1 PSMC6 PPP2R5C CDCA7 ERAL1 IL12RB2 NUDC NAA38 MPDU1 UBE2T CALM3 APMAP H2AC4 MIEN1 KLF6 STAT1 HAPLN3 ELOB CDKN2D MRPL12 ACSL4 TUBG1 DNAJC9 ISG20 OAS3 KNL1 KGD4 COX6A1 GPR171 SPINT2 ADAM10 PTMA IL32 REEP4 PELI1 H3C2 HNRNPM CCDC124 HIGD1A TAP1 PSMA5 H1-5 DPY30 CENPN SPAG5 PPP2CA TADA3 SARNP TRMT112 HINT2 SHCBP1 RPS27L MTA2 TSHZ2 IL6ST TTC39C ENO1 GPSM3 RPLP0 IRF1 PTBP1 LEF1 HSP90B1 SRP14 VAMP8 XBP1 PPA1 SRSF10 PSMD13 NCKAP1L CISD2 PLP2 RPLP2 MRPL52 COPS3 NRM NDC80 RPS13 CST7 MRPL13 BAZ1B HYCC1 GBP4 MT1X SH3BGRL SLC1A5 CSNK2B HSD17B10 SRSF9 H3C8 BEX3 VDAC3 MTX1 EFHD2 PSMD9 RNF126 UBE2I TRNAU1AP SLBP CYCS MRPL27 ACP5 GIMAP1 COMMD4 NAPA ANP32B HDIP1 PPIF COX20 ACTN4 HMOX2 ACTL6A RPL4 RPL34 DENND2D PCK2 EIF3E MSN RHOF RAN AP1M1 ANAPC15 DNMT1 PSMB2 GUK1 ATP5IF1 ADH5 CCT8 GALM ALOX5AP ITGB3 NDUFA11 ROMO1 CAPZB ITM2A PSMD3 CEP55 CD47 AHNAK GAPDH SH3GLB1 USP48 STMN1 POLD1 SPPL2A SPATS2L INCENP MCM7 EIF4E2 GLUL HAUS1 ASF1B NACA CD27 TEX30 SUGT1 IL4R PMVK RPL35A REEP5 LBR NEFL LIMD2 GGCT JAK1 HADH CASP1 UQCRFS1 CSTB IL7R NDUFB10 GLRX3 BRCA2 HSPA5 AKIP1 TOB1 GLIPR1 RNF167 CIAO2B SEM1 CCDC34 MED8 EWSR1 ILF3 BTG3 ZYX RPL29 DUT ACAT1 TROAP RSL1D1 VDAC1 ITGA6 UBE2L6 LIG1 MRPL16 HSPE1 OSTF1 SYNE1 CRIP1 PLGRKT SQSTM1 MXD4 RAB29 GMFG RBM17 CAPN2 DEPDC1B GGH TLR2 CENPW PYM1 CORO1B TIMM8B SMCHD1 MAD2L1 TKT HDAC1 H2AX PBK FANK1 ELF1 RPL30 HLA-DRB1 TUBA1A MYD88 CENPM ATP5PF DNAJC8 CENPF EMC6 H2AZ2 MRPL11 HLA-E DCK H2AC11 NCAPD2 TRAF3IP3 HMGN2 TBCB TMEM50A SNRPD1 PSMC1 MTCH2 RRM1 SP110 PARPBP SURF4 RPS12 PKM CHEK2 RPL39 POU2F2 TOMM5 CENPA MRPL17 GYPC CD99 PPM1K MT-CO3 MCM6 ADRM1 HMGA1 SNRNP25 NONO SUPT16H FOXM1 RAC2 CLIC1 ADGRE5 USP15 CTSW RTN3 ETS1 CALM1 CCT2 H2AC20 HNRNPAB ELAVL1 CCDC69 TMEM258 MAT2B SNRPC RPL10 RPL6 ANLN COPS9 GZMA PDE4DIP EMC7 ARPC5 PSMC4 CDCA7L CTLA4 TMX1 COX6B1 EXOSC8 RPS16 PSMC3 IFI16 ACTB PCMT1 NANS HAUS2 FIBP SASH3 CNN2 GNG5 UTS2 CCR6 HAUS3 RAD23A WAS UBE2K H3-3A RABL6 PPP5C JAKMIP1 SNX6 GSTO1 TUBB4B ZDHHC12 ABLIM1 DDX60L CDCA8 MICOS10 CDC34 KLRG1 GMPS NOP10 NGFR RPS27A TIMELESS NPM1 ANP32A NAMPT AQP3 SGMS1 TEDC1 MCUR1 NABP2 RPL37 CALR PIM3 MIS18A PLK4 ICOS PDLIM7 KLF2 RPS28 SLIRP ANP32E SNX5 AHSA1 TRANK1 KIF2C ATP1B3 TIGIT F5 MYO1F SLX9 STT3B AURKAIP1 UBE2S CCDC50 RPL36A TIPIN HSH2D SPC24 CDC20 HLA-DQB1 HIF1A PRDM1 NDUFA7 PRKD2 PSMC2 H2AC13 NUDCD2 PARP9 TPM4 JUNB ARHGAP15 DDIT4 PMAIP1 CLEC2B PFKL PDAP1 SOCS2 NDUFS3 GNAI3 YWHAZ NUDT1 ABTB1 NDUFB11 UBALD2 PSMD1 ZBTB32 BUB3 TACC1 LTB IMPDH2 LRRC59 NUP85 RNASEH2B KIF20B CCND2 NDUFS7 DYNC2I2 ATP5MC3 THOC3 PCLAF JUN DYNC1LI1 GBP5 RPL12 ILK RPS14 FAS MELK RPS5 SF3B4 P4HB PTRHD1 IFIH1 MRPS24 PDE4B RAB5IF CHST12 NDUFB3 ITGB2 GHITM UBE2B AP2M1 TMEM160 FBXO5 ATP6V0B NDUFB1 PPP1R18 VAMP5 ZWILCH DNAJC15 NDUFA9 RAB11A RAB5C NUCKS1 IL16 VRK1 IFI6 CCNF SIRPG MATK CACYBP NUP37 IFT25 CD2 LSM4 CMTM6 SRGN NSD2 ATOX1 DTYMK BAK1 SH3YL1 RPL21 KPNB1 FKBP1A ACP1 MRPS34 PFDN2 CMTM3 UQCC2 SNX9 RPL32 MRPL47 ANXA5 TLR1 PIN1 PABPC4 CAST AURKA LRR1 PYCARD CKAP5 ARPP19 ENTPD1 VCP RPS2 SH3KBP1 DCTN3 CCNA2 EBP HMGN1 SRP19 EIF3I UCK2 GTF2A2 TERF2IP SPC25 CDK2AP2 FANCI UBL5 EIF4H UBE2A PRPSAP1 TNFRSF1B ARF5 ARHGAP11A RPL18 SELENOK OASL SMARCB1 PXMP2 CILK1 DPP3 RAP1A NDUFS5 IFITM1 APBB1IP ABRACL RAD51C DGCR6L TNFAIP3 ITGB3BP HLA-DRA SLC25A3 CKAP2 SP140 CCT5 CDCA3 BTLA NCOR2 CENPH EIF4G2 MT1E PAICS RPS21 CD79B USP1 B2M MND1 AGTRAP DBNL TPX2 RMI2 SAMD9 GBP1 GZMM H2AC12 SLC25A51 CDC45 NUF2 EPB41 HNRNPU PSMD7 FH CENPE HLA-F PTGER2 CTSL HCLS1 HP1BP3 CLTB LY6E RCSD1 TOX GBP2 FDFT1 ALDH16A1 RUVBL2 HAUS4 TSPAN5 RBMX H2AJ RTRAF CALCOCO1 WDR12 SMC4 TIPRL DNAJC1 CXCR3 MYL12B EIF3L CHCHD2 GTF3C5 ADK NFKBIA SATB1 NSD3 SCAND1 BANF1 RGS11 GSDMD DNPH1 DCXR BBLN CD4 PAFAH1B3 HPGD RPS4Y1 BEX2 FNBP1 TUBA1B VASP RBBP8 LPXN ARHGEF1 RPS25 CASP4 ITGB7 PRKX KIF11 UBR7 MRPL18 TGFBR2 LAMTOR5 BARD1 PHACTR2 EIF2S2 XRCC6 TMEM183A PRR13 DBI KIF23 EIF4A3 RAB1B NHERF1 MYO1G RPL36 NCR3 UBE2V1 CDCA4 UBE2D2 ARHGDIB ILF2 RHOA TUBA4A NUTF2 RAC1 ETV7 SOCS3 PAK2 CHEK1 THOC7 ATP5F1C C1orf162 COX17 RAD51AP1 DOK2 WDR83OS CBR3 CDCA2 RPA1 UHRF1 TPP1 GRB2 NECAP2 STAM BACC1 PSMD8 TMOD3 GIMAP4 SELENOT COPE SPDL1 H1-3 VDAC2 CD40LG RGL4 PNPT1 SUMO2 PHF19 ANXA2 SGO2 SSNA1 FANCD2 SSR3 SNRPD3 CMTM8 ZC3HAV1 CTCF HIRIP3 MVP MX1 TFDP1 CDC6 PSMA4 TENT5C PSMG1 CHMP5 APOBEC3G UBB HMGB1 APOL6 TAGLN2 APOBEC3C NDUFAF3 H3C3 SESN3 MPG ATP5MC2 ERI1 GCHFR PTPRCAP LSM3 ITK CMPK2 ANKRD39 PRIM2 SUMO1 PPM1G CARHSP1 SERF2 PSMB1 S100A4 CD96 MICB DUSP16 SNRPA ARPC2 GSTP1 S100A11 MYBL2 IFITM2 POLR2K HTATIP2 GLRX HLA-DMA ENSA CD63 PARP10 DLGAP5 SLC25A11 MYCBP TLK1 TYMS CDKN3 EIF6 CRIP2 ZWINT CISH SET CD3D NCAPH RAD21 CCL4 TPR CLPP RPS15 POMP RAB8A SKA1 PKMYT1 PLAC8 CDT1 GUSB NDUFB6 WIPF1 PSMD6 GATA3 C1D PAQR4 RPL7 ATAD5 MT-CO1 PTPRC RBM8A VMA21 CLIC3 SRSF3 EIF2S1 BRK1 RPL9 LMAN2 IFI35 PPP1R12A MTHFD2 BUD31 NAA10 YWHAB PDE4D EMB NFYC CIT GPR183 MRPS15 MAD2L2 NOP53 SAMD9L TPGS1 PSMG2 LAIR2 PSMA6 TBC1D4 KIF18A RTCA SHISA5 DYNLRB1 CENPX SVBP DECR1 DUSP2 TXNDC17 SF3A2 HNRNPA3 HSP90AB1 PSMD11 CXCR4 CYBA TRIM14 CD28 FEN1 ABI1 WDR11 RPS23 HLA-DPB1 MZT2A ZNF706 DDX60 DONSON UQCRQ TRAPPC11 GABARAPL2 TBCA H1-2 NFKBIZ GTSE1 SACK1D ITGB1 CD53 PRKDC RNF214 LSM2 RBCK1 NDUFS2 MAL UBE2L3 HERC6 KIF14 SEC61B NUSAP1 BOLA3 WASF2 NAA50 NMI TXK CYB5B IAH1 GNG2 TECR MANF RABGAP1L PHF11 TRA2B IDH2 NDUFA13 MYC HSPD1 RNASEH2C BIRC5 TMPO COXFA4 HLA-A ATG3 RTKN2 BCL2L12 ZFP36L1 SMC3 NDUFB4 LEPROTL1 PPIB PLAAT4 EML4 MCM3 CCNB1 KIF15 RPS9 SLCO4A1 SLA CLDND1 E2F2 CEP78 FAM110A LCK OPTN CENPL PRC1 PPIH RFC5 STK4 ADTRP CTNNAL1 EVI2B OXCT1 ATP5PB FKBP11 IRF7 CAPG TNFSF8 SP100 MAGOHB MORC3 ZBP1 ITGB1BP1 HJURP NCAPG2 MGST2 CHD4 SEC11C SND1 HAT1 TNFRSF25 BID CCDC167 STOML2 WDR1 PARP11 NDUFC1 GABARAP HELLS GZMH OIP5 LGALS1 RIOK3 RNASEH2A PPIA AKR1A1 C12orf75 PRR11 HCST HMGXB4 TPT1 DEK DERL1 CCNDBP1 BATF POLR2J ARID5B KDELR1 KPNA2 ERH CCT6A PTGER4 SSRP1 SAE1 PRF1 TNFSF10 IFI44 ELOVL5 CD48 TNFRSF14 SGO1 TXN2 BLOC1S1 HIKESHI NASP RABIF ARPC3 IFI27L2 TCP1 DHX15 CYC1 SLC40A1 EMP3 CDKN1B HOPX ITM2C TRAM1 U2AF1 SF3B6 IKZF2 ARHGAP9 GNAI2 CD82 PRDX1 BRCA1 SHMT1 CSK SNU13 SLFN5 MYL6 COA3 SIT1 SEC61G DUSP22 CBX5 LGALS3 ADSL KLF3 YBX1 SLC25A5 NOP58 GLRX5 EEF1E1 MYL6B SH3BGRL3 SPOCK2 HLA-B FCRL3 PSMB6 LTA CHAF1A BIN2 PAXX CENPP RORA SDF2L1 COX5B NKG7 FABP5 CCNE2 TWF2 TPRKB SARAF ADAR TUBA1C CYRIB RPL18A SELPLG H2AC14 MRPL54 CKAP2L ACYP1 CKLF TTC1 HPSE SMC1A CDC42EP3 IFIT1 TESPA1 LGALS14 RPSA CIP2A KIF4A TNFRSF4 WASHC3 MAP1LC3B ARPC1B HMGB2 MED30 DBF4 TIMP1 POLR2G LGALS13 ATP5F1E PHF5A CCDC18 PYHIN1 H4C3 POLR1D CDCA5 ATP6V0D1 MGST3 YIF1B NDUFB8 UBE2N CD55 MCUB KIF5B SIVA1 YARS1 RPA3 CNP MT-CO2 HDGF LAT SHFL TPGS2 HERPUD1 VCF1 MXD3 DNAJB11 POLR3K FXYD1 PGAM1 SNRNP40 DRAP1 PPP6C KIF22 HEBP2 NDUFB7 AIFM1 IFI27L1 NCAPH2 TMIGD2 CLSPN PDCD1 NME1 PGLS ATP5MF PDIA6 PARP8 KNSTRN CCT3 IER3IP1 TM9SF2 MYCBP2 HADHA MRPL28 ORC6 IQGAP1 TXNDC12 KIFC1 TUBB ZFP36L2 BST2 TMUB1 FYB1 GADD45A FAM111B ELOVL1 DTX3L NCAPD3 CCT7 LMNB1 LSR TC2N CASP8 GPSM2 CD52 SRSF4 EEF1A1 STING1 R3HDM4 COX7B TCF19 UPP1 ENY2 VIM CD6 CHMP2A HSP90AA1 TPI1 ANXA11 RRP7A MDH1 SLC25A31 RABAC1 NARF S1PR4 PNKD MCL1 ANAPC11 NDUFS8 RPL38 NEIL3 NDUFS6 NIBAN1 RBPJ SFPQ PGK1 VPS25 GET3 TMEM167A SDHA RNF213 CTSA FERMT3 TIMM10 EZH2 PSMB9 TTK SEC11A MDH2 MRPL41 SKA3 ARL6IP1 JPT1 RPS4X GINS2 PSMA1 TIMM23 ARL6IP6 NDUFA12 ISG15 EIF4B CCR7 LAT2 RHOG IKBKE SMC2 COTL1 ITGA4 PIK3IP1 SHMT2 SZRD1 DCTPP1 BCL2 RPL8 RPS27 DPM2 PCED1B PTTG1 LYAR CTSS CIAO2A CISD3 EEF2 WDR54 C11orf98 SAMHD1 BIRC3 GMNN CTSB ACOT7 POLD3 HSBP1 EMC9 RPS8 VBP1 LSP1 RPA2 PNRC1 USP14 WARS1 CHCHD1 SKAP1 ID2 HIGD2A PSMA2 DCTN2 RPL19 SNRPG PLEC CD38 SPTBN1 CCL5 PSMB7 EIF3A FBL SQOR SSBP4 UBE2C RPLP1 MPC2 ETFA SLC43A3 ELP6 ANXA6 PSAT1 PFN1 DYNLT2B UBC CD320 NT5C WSB1 MEA1 HNRNPUL1 MCM5 PDCL3 HSPA8 MTFR2 CD59 LGALS9 NEK2 RPL14 SMAP2 CDKN1A REXO2 RGS16 MAP2K3 S100A6 RPL13 UCHL5 SRRT YWHAH TRAPPC1 CD58 HNRNPA2B1 TNFRSF18 ZAP70 DNAJA1 IFNGR1 USP10 MT2A NDUFB2 DDX39A ADA YEATS4 MPST PARK7 POLA2 FLOT2 OAS2 LMNA MRPS11 CDK1 CALM2 SPCS2 POC1A OAS1 TTF2 H2AC16 SOD2 PARVB ATP5F1B RGS1 VPS29 PSMD4 PSME1 FLII AP2S1 RGS10 LBH CENPK FAM111A FN3KRP TMEM59 RPL11 TRIP13 STN1 ARPC4 SF3B2 PARP12 SYNE2 TACC3 PLSCR1 GLIPR2 UGP2 YIPF3 GSTM1 SNX20 PUF60 CPSF6 ARRB2 CORO1A TARS1 SNRPE HLA-DQA1 ARF1 RFC4 TUFM TALDO1 SAMD3 CIMAP1B CCT4 PSMA7 MCM4 LRP10 H3-3B STAT4 MRPS18C RACGAP1 ACAT2 CYSLTR1 KLRB1 PSME2 MLH1 HDAC11 PCNT SRSF2 SHKBP1 RAB27A RFTN1 MRPL22 STK17A RRM2 PARP1 CFL1 LGALS3BP PSMD2 UQCR10 RFC2 DEF6 ATP5F1A TSEN54 FXYD5 DHRS7 DTL CHST11 PIM2 UBL3 CRTAP POLD4 LRRFIP1 DUSP4 EPSTI1 ACTR1A DCP2 CXCR6 MRPL14 DDB2 TLE5 NDUFA6 ARPC5L CDK4 AHCY FLNA PRDX3 MT-ND2 THEM4 CAP1 DHFR CLTA PTPN7 TRADD STIP1 SAT1 TIMM17A CDKN2A MACROH2A1 PCNA PSMB3 PA2G4 CDC25B ASPM RBM42 PRDX2 RPL26L1 ETFB CD70 HAUS8 BAX NAP1L1 TNFSF13B STIL FSCN1 NDUFB9 DCPS HNRNPC ARID5A SH2D1A TK1 TPST2 SH2D2A RNF181 DYNLT1 CEBPZ DIAPH3 DDX11 H2AZ1 RPS18 MAGOH RPS6 PSMB8 GYG1 MTHFD1 MAP4K1 ICAM2 NDUFV2 COPZ1 TBC1D10C NR3C1 TAPBP RPS6KA1 RBX1 RHEB RPL13A TMEM123 HNRNPK GZMK HNRNPLL CTSH NUDT5 DUSP21 UQCRH SUCLG1 HINT1 MKI67 GPI ELOC HNRNPD RPL17 IL2RA IKZF1 H1-4 GPAA1 NSG1 IFIT3 CHCHD5 FANCG SAC3D1 PCSK7 MAF YWHAE MCM10 S100A10 SH3BP5 RSAD2 BLVRA EIF5A CCNB2 SUB1 H2BC9 NCF4 SMS SSR4 SOD1 SEC13 PSMA3 MIS18BP1 SNRPB PDE3B EVL RPL41 FDPS PSMD14 CENPU EIF2S3 POP7 ADAM8 AURKB SLTM IL2RB UFD1 TIFA COX5A CCM2 SYNCRIP PLSCR3 MZT1 HMGB3 MRPS16 TPM3 NICOL1 AK2 KIAA0040 DESI1 TNIP1 PRELID1 CARD16 HNRNPF POLR2H SF3B3 MRPL23 PIK3R5 TAF15 DEPDC1 HNRNPR KDSR MAPRE1 RPS3A PSAP UQCRC1 SFT2D1 MX2 TOPBP1 PRNP HLA-DPA1 IFNGR2 TRAT1 RNPS1 SNRPF PSMB10 IL2RG SELL RUVBL1 ZBTB38 RNF10 RHBDD2 RPL10A MAL2 INO80E CTSC COX6C UBA2 ESCO2 MRPS6 RAB11FIP1 ICAM3 RECQL TMSB10 YWHAQ MAD1L1 RPL26 ANXA1 NUB1 NDUFC2
